Paper: PMC10787017
Gene lists read by software from the paper's tables and supplementary files (Rummagene). Names were converted to human gene symbols, whatever the organism studied; row order is not kept.

Column: mmc16.docx-0-Gene_name
Caption: Supplementary Table S16Positively selected genes identified
Genes (37): ANKS4B, ASPM, BMP4, CCDC186, CCDC82, DNAJC16, EIF4E, GARIN2, GDF9, GINM1, HPS6, IRAK4, KIF20A, LACTB, MMRN2, NBR1, NFIL3, NPY, PPP4R2, PRKCSH, PSMD12, RBM45, RSAD2, SCLY, SLC10A2, SMDT1, TCF24, TMEM17, TMEM41A, TP53, TUBGCP4, VEZF1, WDR3, WDR43, WNT8A, WNT9B, YARS1
